Paper: PMC11377616
Source: Rummagene, which extracts columns of genes from supplementary tables. Genes are given as human symbols even where the study used another organism, and not in the table's order.

Column: 417_2024_Article_6450.nxml-Table_1-Gene; 417_2024_6450_MOESM2_ESM.docx-2-Gene; 417_2024_6450_MOESM2_ESM.docx-3-Gene
Genes (10): RDH12 GUCY2D CRX CEP290 AIPL1 CRB1 RPGRIP1 LCA5 RPE65 TULP1

Column: 417_2024_6450_MOESM2_ESM.docx-0-Gene
Genes (5): LCA5 CEP290 GUCY2D RPE65 AIPL1

Column: 417_2024_6450_MOESM2_ESM.docx-4-gene
Genes (6): CEP290 LCA5 RPE65 GUCY2D CRB1 RPGRIP1
